Paper: PMC2213675
Gene lists read by software from the paper's tables and supplementary files (Rummagene). Names were converted to human gene symbols, whatever the organism studied; row order is not kept.

Column: 1471-2164-8-336-S6.xls-1000Up_lowpH-Unnamed_1
Caption: in genetic association studies, some DNA polymorphisms are more informative for distinguishing different populations [2**6**]  Additional file 6Most strongly changed genes upon agonal stress. The spreadsheet "1000Up_LowpH" listed 1000 most strongly up-regulated genes among the Type-2, low-pH samples and their t scores in five regions. The second spreadsheet "1000Down_LowpH" listed the corresponding 1000 most strongly down-regulated transcripts. The Unigene ID's are from Unigene Build 176  Click here for file
Genes (895): A2M, AAMDC, ABCA1, ABCB1, ABCD3, ABCG2, ABHD3, ABL1, ABLIM1, ACAA1, ACAA2, ACADVL, ACIN1, ACSL5, ACTL6A, ADAMTS1, ADD2, ADD3, ADGRF5, ADGRG1, ADGRL4, ADIPOR2, ADRA2C, AGT, AHCTF1, AHCYL1, AKAP13, ALAD, ALDH3B1, ALDH6A1, ALDH9A1, ALPK1, ALS2CL, AMOTL2, ANAPC13, ANKEF1, ANKRD28, ANKRD49, ANP32B, ANXA2, ANXA5, AP1G2, APH1A, APOD, APOL2, APOL3, AQP1, ARAF, ARAP2, ARHGAP1, ARHGAP19, ARHGAP29, ARHGEF10, ARHGEF6, ARID1A, ARMC7, ARNT2, ASB8, ASCC2, ATG3, ATOSB, ATP10B, ATP1A2, ATP2B4, ATP6V0E1, AUP1, AUTS2, B2M, BAALC, BAZ1A, BAZ2A, BAZ2B, BCAR3, BCAS1, BCL10, BCL2L14, BCL6, BGN, BICRA, BIN1, BLOC1S1, BRD3, BRD8, BSDC1, BTAF1, BTG1, C11orf16, C1QL1, C1QTNF1, CADM1, CALCOCO1, CALCOCO2, CALD1, CAMKMT, CAPN2, CARM1, CASKIN2, CASP7, CAT, CAV2, CBFB, CBS, CCDC102B, CCDC198, CCDC66, CCDC71, CCL15, CCNL1, CCP110, CD163, CD63, CD81, CD99, CDH2, CDH5, CDK2AP1, CDK5RAP3, CDKN1A, CEACAM5, CEBPB, CEBPD, CEMIP2, CENPB, CEP104, CEP350, CFAP68, CHD1L, CHD4, CHD9, CHI3L1, CHMP4A, CHPT1, CHSY1, CIB1, CIC, CILK1, CIZ1, CLASP1, CLASRP, CLCN7, CLDN1, CLDN10, CLDN5, CLEC2B, CLIC1, CLIC4, CLK1, CLK2, CLOCK, CLTCL1, CLU, CMKLR2, CNDP2, CNN3, CNOT2, COA4, COASY, COL16A1, COLEC12, COMT, COPB1, COPB2, COTL1, CPN2, CPNE3, CRAT, CROT, CRY2, CRYAB, CRYL1, CSGALNACT1, CSK, CSN2, CSNK1E, CSRP1, CSRP2, CST3, CSTB, CTNND1, CTSH, CTSL, CXCR2, CYB5R3, CYP39A1, DAG1, DAPK2, DAPP1, DARS1, DAZAP1, DAZAP2, DBI, DBT, DCHS1, DDAH1, DDIT3, DDIT4, DDX3X, DECR2, DELE1, DENND5A, DERA, DFFA, DGLUCY, DHRS1, DHRS3, DHTKD1, DHX32, DICER1, DLC1, DMC1, DMD, DNAJB2, DOCK1, DPF2, DRC4, DSCAM, DSCC1, DVL2, DVL3, DYNC1LI2, DYSF, ECHDC2, ECI2, EFCAB11, EFCAB14, EFEMP1, EHHADH, EIF3G, EIF3H, EIF4G1, EIF5A, EIF5B, ELAVL3, ELF4, ELK1, ELOA2, ELOVL5, EMP1, EMP2, EMX2, ENAM, ENPEP, EPAS1, EPB41L2, EPHX1, ERC2, ERH, ESD, ESM1, ETNPPL, ETV7, EXOC6B, EXOC7, EXOG, EXT1, EZH1, F2R, F2RL2, F3, FADS1, FADS2, FADS3, FAM120A, FAM171A1, FASTKD1, FAU, FBRS, FBXL7, FBXO4, FBXO7, FERMT2, FEZ1, FGF1, FGF2, FGFR2, FGFR3, FKBP15, FLCN, FLNA, FN1, FNBP1, FOXO1, FTCD, FTL, FUT8, FUZ, FXR1, FXYD1, FYCO1, FYN, GAB2, GABBR1, GABRB1, GADD45B, GAS2L1, GFAP, GJA1, GLUD1, GLUL, GMNN, GNA12, GNAI3, GNG11, GNG12, GNPTAB, GOLPH3, GOSR1, GPC6, GPM6B, GPR3, GPRC5B, GRAMD1C, GRAMD2B, GRM8, GRN, GSK3A, GSTK1, GSTP1, GTF2F2, GTF2H3, GTF3C1, GYPC, H2AC11, H3-3B, HACD2, HADHA, HAUS6, HDAC1, HDDC2, HDGF, HECTD3, HEG1, HEPH, HES1, HEY2, HHLA2, HIF1A, HIP1R, HIPK1, HIPK2, HLA-A, HLA-DQB1, HLA-F, HMG20B, HMGB2, HMGN3, HNRNPC, HNRNPH1, HNRNPU, HSD17B10, HSD17B4, HSDL2, HSF4, HSPB1, HSPB8, HTR6, HTRA1, HUWE1, ICAM2, ICAM3, ID1, ID4, IDH1, IFI27, IFIH1, IFITM1, IFITM3, IFNGR1, IFRD2, IFT74, IGFBP7, IL18, IL1RAP, IL33, IL37, IL6ST, ILK, INF2, INPP5E, IQCC, IQGAP1, IRF2BP1, IRF9, ITGA6, ITGA7, ITGAV, ITGB1, ITM2A, ITPK1, ITPKB, ITSN1, JADE3, JAM2, JAM3, JARID2, JPT2, JRKL, KAT2A, KAT2B, KAT5, KATNIP, KBTBD2, KCNN3, KDM2A, KDM4B, KEAP1, KHSRP, KIF1C, KLHL21, KLHL9, KMT5A, KRT17, KTN1, LAMA5, LAPTM4A, LARS1, LBR, LETMD1, LGALS1, LGALS3, LGR4, LHFPL2, LHFPL6, LHPP, LIMS2, LIN28A, LITAF, LMBR1L, LMNA, LMO2, LMTK1, LRIG1, LRP1, LRP10, LRP4, LRRC19, LRRC32, LRRFIP2, LRRTM2, LSM1, LSM14A, LSM6, LTBR, LUC7L3, MACROH2A2, MAFF, MAG, MAL, MAOA, MAP1A, MAP3K5, MAP3K8, MAP4, MAP4K4, MAPK9, MAPRE1, MARCKSL1, MARK3, MATN3, MAX, MBD3, MCM7, MDFIC, MED12, MED13, MED13L, MEGF9, MEIS2, METRN, METTL9, MEX3C, MGA, MGAT1, MID1, MID1IP1, MINK1, MITF, MKNK2, MLC1, MLEC, MOBP, MOSPD3, MPZL2, MSI1, MSN, MSTN, MT1F, MT1X, MT2A, MTERF1, MTHFS, MTM1, MUC4, MXI1, MYH3, MYH8, MYL9, NAP1L1, NBN, NCOA4, NDP, NDRG1, NDRG2, NEBL, NEDD9, NEIL1, NEK1, NEK7, NELFA, NENF, NFE2L2, NFIB, NFKBIA, NHLRC2, NKTR, NLGN3, NONO, NOP53, NOTCH1, NOTCH2, NOTCH4, NPAS3, NPC2, NPPA, NR2C1, NR2E1, NSL1, NT5E, NUP43, NUPR1, NXN, OFD1, OSBPL11, OTOF, OXTR, PABPN1, PADI1, PAK1IP1, PAK4, PALLD, PAMR1, PAQR6, PARPBP, PARVA, PATJ, PBRM1, PBXIP1, PCBP4, PCDH9, PCDHB13, PCF11, PCM1, PDE6C, PDGFRA, PDGFRB, PDZD2, PELP1, PF4V1, PFKFB3, PHB2, PHF1, PHF21A, PHGDH, PHLPP1, PIGA, PIGV, PIK3C2A, PIP, PIPOX, PITPNM1, PIWIL1, PLA2R1, PLAAT4, PLAG1, PLAT, PLAUR, PLCD1, PLCG1, PLD2, PLEKHB1, PLEKHM2, PLIN3, PLOD2, PLOD3, PLPP1, PLPP3, PLSCR1, PLSCR4, PLTP, PMP22, PMS2, PNKD, PNRC2, PODXL, POLH, POLR1B, POMP, PON2, PPIG, PPP1R3A, PPP1R3C, PPP2R3A, PPP4R1, PPP4R3A, PRKACG, PRODH2, PRR14, PRRC2A, PRRC2C, PSME2, PTCH1, PTGDS, PTGER3, PTMA, PTN, PTP4A2, PTPA, PTPN12, PTPN13, PTPRZ1, PTTG1IP, PXDC1, PYHIN1, QKI, R3HDM2, RAB13, RAB27B, RAB31, RABGAP1, RAG2, RAI2, RALBP1, RALGAPA1, RALGDS, RAMP1, RAP1A, RASGRP3, RASL12, RB1, RBBP6, RBM38, RBM41, RBMS1, RBMX2, RBPJ, RCAN1, RGCC, RGL2, RGN, RHOB, RHOBTB3, RHOC, RHOG, RIN2, RIPOR1, RNF167, RNF32, RO60, ROBO3, RP2, RPGR, RPL18, RPL28, RPL30, RPL38, RPRD2, RPS11, RPS21, RPS27L, RPS4X, RPS9, RRBP1, RRP1B, RUFY2, S100A1, S100A10, S100A13, S100A8, S100B, SAMD9, SAP18, SASH1, SAT1, SBNO2, SCAF11, SCAMP2, SCARA3, SCPEP1, SCRG1, SDC3, SDCBP, SDF4, SEC11A, SEC14L1, SEC62, SELENOP, SEMA3B, SEMA3G, SEMA4C, SEMA6A, SERBP1, SERP1, SERPINA3, SERPINB6, SERPINE2, SERPING1, SETD1B, SETD2, SETD5, SFSWAP, SGMS1, SH2B2, SH3BP4, SHC1, SHCBP1L, SHTN1, SIDT2, SIRT1, SIRT2, SLAMF7, SLC12A7, SLC14A1, SLC15A2, SLC1A2, SLC1A3, SLC25A37, SLC2A1, SLC30A1, SLC35D2, SLC39A1, SLC3A2, SLC50A1, SLC7A5, SLCO1C1, SMAD6, SMARCC2, SMC1A, SMC5, SNAP23, SNRNP200, SNRPA, SNTA1, SON, SORBS1, SORBS3, SOX10, SP3, SPAG8, SPARC, SPG21, SPOCK3, SPON1, SPSB1, SPTLC3, SRI, SRPX, SRRM2, SRRT, SS18, STAG2, STAT3, STK3, STOM, STON1, STX10, STYXL1, SUN2, SUPT20H, SUPV3L1, SWAP70, SYCP2, SYF2, SYPL1, TAF2, TAS2R38, TASL, TAX1BP3, TBC1D16, TBC1D9B, TBCA, TCF12, TCOF1, TEX261, TEX36, TFAP4, TFE3, TFPI, TGFB1, THBS4, TIGD6, TIPARP, TJP1, TK2, TLDC2, TLE1, TMBIM6, TMEM109, TMEM123, TMEM222, TMEM47, TMEM94, TNFRSF11B, TNFRSF1A, TNIK, TNIP3, TNK2, TNKS2, TNPO1, TNPO3, TNS1, TNS2, TNS3, TOB1, TOB2, TP53BP2, TPM2, TPP1, TPR, TRA2A, TRIM22, TRIM26, TRIM8, TRIOBP, TRIP6, TRPS1, TRPV6, TSC22D4, TSPAN2, TST, TTYH1, TUBB2B, TXN2, TXNIP, UBA52, UBAP1, UBAP2, UBE2L6, UFL1, UFM1, UGT2B15, UNC13A, UNG, USF2, VAMP3, VAT1, VCAN, VGLL4, VIM, VOPP1, VPS13C, VPS37C, VPS52, VWF, WASF3, WASHC4, WDR45B, WNT10B, WWC3, WWTR1, XPO6, XPOT, YES1, YIPF6, YTHDC1, YTHDF1, ZC3H13, ZC3H4, ZCCHC24, ZCCHC8, ZEB2, ZFP36L1, ZFYVE26, ZHX2, ZHX3, ZMIZ1, ZNF107, ZNF146, ZNF155, ZNF160, ZNF257, ZNF35, ZNF358, ZNF384, ZNF410, ZNF423, ZNF43, ZNF444, ZNF451, ZNF587, ZNF652, ZNF669, ZNF675, ZNF80, ZNF83, ZSWIM8

Column: 1471-2164-8-336-S6.xls-1000down_lowpH-Unnamed_1
Genes (897): AARS1, AARSD1, AASDHPPT, ABI2, ACLY, ACOT7, ACOT8, ACP2, ACSBG1, ACTB, ACTL6B, ACTR10, ACTR1A, ACTR2, ACTR6, ACVR2A, ACYP2, ADGRB3, ADSL, ADSS2, AFG3L2, AHCY, AKAP11, AKAP6, ALAS1, ALDOA, ALK, ANAPC5, ANGEL2, ANKMY2, ANKRD46, ANXA6, AP1AR, AP1G1, AP2A2, AP2M1, AP2S1, AP3B2, AP3D1, AP3M2, APEH, API5, APLP2, ARF1, ARF3, ARF5, ARHGAP32, ARHGAP35, ARHGEF11, ARHGEF9, ARL1, ARL4C, ARL6IP5, ARMC1, ARMC8, ARMCX2, ARPC1A, ARPC2, ARPC5L, ARPP19, ARRB2, ASB15, ATG5, ATG7, ATP1A1, ATP1A3, ATP2A2, ATP2B1, ATP2B2, ATP2B3, ATP5F1A, ATP5F1B, ATP5F1C, ATP5MC1, ATP5MC3, ATP5MF, ATP5MG, ATP5MJ, ATP5PB, ATP5PO, ATP6AP1, ATP6AP2, ATP6V0A1, ATP6V0C, ATP6V0D1, ATP6V1A, ATP6V1B2, ATP6V1C1, ATP6V1D, ATP6V1E1, ATP6V1G2, ATP6V1H, ATP8A2, ATRNL1, ATRX, ATXN10, AUH, AVL9, AZIN1, B3GALNT1, B4GALT5, B9D1, BABAM1, BABAM2, BASP1, BCAP29, BCL11A, BCS1L, BECN1, BEX1, BEX3, BEX4, BICC1, BMERB1, BNIP1, BSCL2, BTBD3, C10orf88, C12orf43, CA10, CACNB2, CALB1, CALM1, CALM3, CALY, CAMK1, CAMK1G, CAMK2B, CAMK2N1, CAMKK2, CAMSAP2, CAP2, CAPRIN1, CAPZA2, CASD1, CCDC28A, CCDC47, CCDC91, CCK, CCNA1, CCNC, CCNG2, CCNH, CCT2, CCT7, CD200, CDC123, CDC27, CDC50A, CDH12, CDH13, CDK20, CDK7, CDKN2D, CDS2, CDYL, CEP15, CEP250, CERK, CERS6, CFAP20, CGREF1, CHGB, CHL1, CHMP5, CHN1, CHRM4, CIAPIN1, CISD1, CITED2, CLASP2, CLCN2, CLCN4, CLTB, CMAS, CNR1, CNTN1, COA3, COG8, COMMD10, COPE, COPS2, COPS3, COPS4, COPS7A, COQ7, COX6C, COX7A2, COX7B, COXFA4, CPNE6, CRIP2, CRNKL1, CRYBG2, CRYM, CSE1L, CSNK1G3, CSTF1, CTPS1, CUL1, CUL3, CUL4B, CUTA, CX3CL1, CXADR, CYB561, CYC1, CYCS, CYP26B1, CYRIA, DCAF11, DCAF6, DCLK1, DCPH1, DCTN3, DCTN4, DCUN1D4, DDX1, DDX50, DERL1, DGKA, DGUOK, DHCR24, DHPS, DHX30, DKK3, DLAT, DLD, DLG3, DLGAP2, DLX6, DMXL2, DNAJA2, DNAJB9, DNAJC12, DNAJC8, DOC2A, DOCK3, DOP1B, DPP6, DR1, DRD1, DSTN, DSTYK, DTX3, DUSP3, DYNC1I1, DYNC1LI1, DYNLT3, DYRK2, DZIP3, EAPP, EBNA1BP2, EEF1A2, EFNB3, EID1, EIF1B, EIF2B3, EIF3H, EIF3K, EIF4E, EIF4ENIF1, ELAVL2, ELOVL4, EMC1, EMC3, EMC9, ENC1, ENO2, ENTPD3, EOLA1, EPB41L3, EPHA5, ERCC1, ERI3, ESRRG, ESS2, ETV1, EXTL2, F12, FAM13B, FAM20B, FAM216A, FAR2, FARS2, FARSA, FASTKD2, FBXO28, FBXO3, FBXO9, FBXW2, FGF13, FGF14, FGF9, FHL1, FHL2, FHOD3, FIBP, FKBP1B, FKBP3, FLAD1, FN3K, FOCAD, FXYD6, FZD3, G3BP2, GABARAPL1, GABARAPL2, GABBR2, GABPB2, GABRA1, GABRA5, GABRB3, GABRD, GABRG2, GAD1, GAD2, GADD45GIP1, GAP43, GAS7, GATD3, GCAT, GDAP1, GDE1, GET3, GFOD2, GGA2, GGCT, GGCX, GGH, GGNBP2, GHITM, GLCE, GLOD4, GLRB, GLRX2, GLRX3, GLS, GLS2, GNAI1, GNB1, GNB5, GNG3, GOLT1B, GOT1, GPI, GPR137, GPRASP3, GRIA3, GRK2, GRM1, GRPEL1, GRSF1, GSPT2, GSTA4, GTF2F1, GUCY1B1, GULP1, H2AZ1, HACD3, HAGH, HCCS, HDGFL3, HFE, HINT1, HIVEP2, HLF, HMCES, HMGCS1, HMOX2, HNRNPA0, HNRNPK, HOXD9, HPCAL4, HPRT1, HPS1, HSPA13, HSPA8, IARS1, ICOSLG, IDH3B, IGF1, IKZF1, IMP3, INA, INPP5A, INSIG2, IPO5, IQSEC1, ISCU, ITFG1, ITPKA, JAK3, JPT1, JTB, KCND2, KCNF1, KCNH2, KCNJ9, KCNK1, KCNV1, KCTD2, KIAA1549L, KIF3A, KIF3C, KIFAP3, KIFBP, KIT, KLC1, KLHDC2, KLHDC3, KLHL12, KLHL20, KLHL22, KPNA1, LAGE3, LAMP5, LANCL1, LAPTM4B, LARGE1, LCMT1, LDHA, LIG4, LRPPRC, LRRC24, LRRC47, LRRC49, LRRC8B, LSM3, LSM4, LY6E, LZTFL1, M6PR, MACROH2A1, MAGEF1, MAGEH1, MAP2, MAP2K1, MAP2K4, MAPK1, MAPK8IP1, MAPK9, MAPRE3, MARF1, MARK1, MATR3, MCAT, MCF2, MCM3AP, MCTS1, MDH1, MDH2, MEAF6, MED21, MEF2B, MEF2C, METTL13, MGST3, MIF, MKKS, MKRN1, MLLT11, MMADHC, MMD, MOAP1, MOCS2, MPC2, MPP1, MRPL15, MRPL3, MRPL35, MRPL39, MRPL42, MRPS17, MRPS28, MRPS7, MSH2, MTCH2, MTMR3, MTMR4, MTX2, MYBBP1A, MYG1, MYL4, MYO5A, MYT1L, NAP1L3, NAPA, NBEA, NCALD, NCDN, NCOA2, NCR1, NDEL1, NDFIP1, NDN, NDRG3, NDRG4, NDUFA13, NDUFA8, NDUFA9, NDUFAB1, NDUFAF1, NDUFB5, NDUFB6, NDUFC1, NDUFC2, NDUFS2, NDUFS3, NDUFS4, NDUFS7, NDUFS8, NDUFV1, NEDD4L, NEFL, NEFM, NELL1, NELL2, NETO2, NFU1, NFX1, NHP2, NIF3L1, NIT2, NLK, NME5, NNAT, NNT, NPEPPS, NPTN, NPTX1, NPTX2, NQO2, NRCAM, NRN1, NRXN1, NRXN3, NSDHL, NSF, NSG1, NTHL1, NUDT21, OAZ1, OCRL, OGFOD2, OGT, OPA1, OPCML, OPTN, ORC2, OSTM1, OTUB1, OXCT1, PAFAH1B1, PAK1, PAM, PANK4, PARD6A, PARP2, PCDH8, PCDHA6, PCIF1, PCMT1, PCP4, PCSK1, PCSK2, PDE4A, PDHA1, PDHX, PDP1, PEG10, PEG3, PEX11B, PEX16, PFDN6, PFKM, PFKP, PGD, PGK1, PGRMC1, PHTF1, PI4K2A, PIN1, PIP4K2B, PIP5K1B, PITPNA, PITRM1, PJA1, PJA2, PLCB4, PLCL2, PLD3, PLEKHB2, PLK2, PLPPR4, PNMA1, PNMT, POLE3, POLR2E, POLR2K, POLR2L, POP7, PPA2, PPCS, PPFIA2, PPM1E, PPM1H, PPP1R12B, PPP1R7, PPP2R1A, PPP2R2B, PPP2R3C, PPP2R5C, PPP3CB, PPP3R1, PPP4R3A, PRDX3, PREP, PRKACB, PRKAR1A, PRKAR2B, PRKCB, PRKDC, PRMT5, PRMT8, PRNP, PRPF18, PRPS1, PRPS2, PRUNE2, PSMA1, PSMA2, PSMA4, PSMA7, PSMB3, PSMB6, PSMB7, PSMC3, PSMC6, PSMD1, PSMD11, PSMD12, PSMD2, PSMD8, PSME3, PTGES2, PTMS, PTPRN, PTPRN2, PTPRO, PTPRR, PTS, PVALB, RAB11A, RAB15, RAB1A, RAB2A, RAB33A, RAB40C, RAB6A, RABAC1, RABEPK, RAD23B, RAD51C, RAE1, RANBP2, RANBP9, RANGRF, RAP1GDS1, RARS1, RASL11B, RASSF3, RBM19, RBP4, RC3H2, RCAN2, RCN2, REEP1, REEP5, RERE, RETREG2, RFC3, RFK, RGS4, RHOT2, RIMS1, RIT2, RITA1, RNF11, RNF111, RNF187, RNF20, RNF8, RNFT2, RPA2, RPL9, RPP14, RPRD1A, RPS6KA3, RRAGA, RRP12, RSL24D1, RSPH14, RTL8C, RTN1, RTN4, RUFY3, RUSF1, SAFB, SC5D, SCAMP1, SCAMP5, SCG2, SCG5, SCN3B, SDF2, SDHB, SEC23A, SEC23B, SEC23IP, SEC61G, SEH1L, SEL1L, SEMA4F, SENP3, SERINC1, SERINC3, SERPINI1, SEZ6L2, SFTPC, SGPP1, SH2B1, SH3BP5, SHOC2, SIVA1, SKIC8, SKP1, SLC17A7, SLC1A1, SLC23A2, SLC24A3, SLC25A12, SLC25A14, SLC25A17, SLC25A3, SLC25A4, SLC30A3, SLC30A9, SLC35A5, SLC35B1, SLC6A15, SLITRK3, SMAP1, SMARCA2, SMIM8, SMURF1, SNAP25, SNAP91, SNAPC5, SNCA, SNCB, SNRPD1, SNU13, SNX17, SNX2, SOCS5, SPATS2, SPINT2, SRD5A1, SRP72, SRPK2, SRSF10, SRSF8, SST, SSX2IP, ST6GALNAC5, STAM, STAT4, STK25, STMN1, STMN2, STOML2, STRAP, STX7, STXBP1, SUB1, SULT4A1, SUMO3, SUPT3H, SUPT4H1, SUSD4, SYN2, SYNGR1, SYNGR3, SYNJ1, SYT1, SYT11, TAC1, TAF9, TARBP1, TAS2R5, TASP1, TBC1D22A, TBC1D9, TCEA2, TCEAL1, TCP1, TEKT2, TFDP2, THOC7, THYN1, TIGAR, TIMM10, TIMM10B, TIMM17A, TIMM23, TM2D3, TM6SF1, TM9SF2, TMED2, TMED3, TMEFF1, TMEM126B, TMEM14A, TMEM158, TMEM160, TMEM208, TMEM35A, TMEM50B, TMEM70, TMX4, TNFRSF21, TOGARAM1, TOMM20, TOMM70, TOR1A, TPBG, TPD52, TPM3, TRHDE, TRIM23, TRIM36, TRO, TSNAX, TSPYL1, TSPYL5, TSTD2, TTC19, TTC3, TTI2, TUBA4A, TXN, UBA5, UBE2D2, UBE2G1, UBE2J1, UBE2K, UBE2N, UBE2V2, UBE3B, UBE3C, UBL4A, UBP1, UCHL1, UCHL3, UGP2, UGT1A9, UNC45A, UQCRC1, UQCRFS1, USO1, USP20, USP7, USP9Y, VAMP1, VAPB, VDAC1, VLDLR, VSNL1, WIZ, WSB2, XK, XPO7, YAF2, YIPF5, YWHAH, YWHAZ, ZBTB18, ZC3H15, ZDHHC3, ZER1, ZFAND5, ZNF226, ZNF576, ZNF74, ZNHIT3, ZZEF1
